Gene lists read by software from the paper's tables and supplementary files (Rummagene). Names were converted to human gene symbols, whatever the organism studied; row order is not kept.

Genes (70): CENPE, PLK1, EPHB4, CHEK1, CA12, TYMS, SLK, GSK3B, ABL1, WEE1, BCL2L1, ABL2, EGFR, PIK3CA, TOP2B, PDPK1, HDAC6, ERBB2, SIRT1, CA2, CHEK2, CDK2, BRAF, FGFR1, CSNK2A1, ALDH2, HSP90AA1, LIMK1, MCL1, SIRT3, BIRC2, CDK5, BRD3, EPHA2, AURKA, COMT, TGFBR1, NAMPT, JAK1, BRD2, KIF11, HDAC2, XIAP, DPP4, PTK2, PTPN1, BRD4, DAPK3, MARK3, DHFR, HDAC4, AKT2, TOP2A, EHMT2, USP14, PARP1, HMGCR, RAF1, KIT, HSPA1A, SRC, HSP90AB1, CSNK2A2, CDK6, IGF1R, MET, EHMT1, AKT1, MAP2K1, SIRT2
Column: mmc14.xlsx-Sheet13-Unnamed_1

Paper: PMC13815166
